Paper: PMC3742231
Gene lists read by software from the paper's tables and supplementary files (Rummagene). Names were converted to human gene symbols, whatever the organism studied; row order is not kept.

Column: ijms-14-14064.nxml--Enzyme
Caption: CYP2C9 (IC50, 10 μM) a less potent inhibitor of CYP2C19, CYP2C8, CYP2D6 and CYP3A4 (**Table 1**)  Comparison of inhibitory potencies of ospemifene, 4-hydroxyospemifene, and 4′-hydroxyospemifene as measured using the current N-in-one assay in human liver microsomes in vitroOspemifeneCYP1A2CYP2A6CYP2B6CYP2C8CYP2C9CYP2C19CYP2D6CYP2E1CYP3A4
Genes (9): CYP2B6, CYP2A6, CYP2C8, CYP2E1, CYP2C19, CYP1A2, CYP2C9, CYP3A4, CYP2D6
